Paper: PMC13755979
Source: Rummagene, which extracts columns of genes from supplementary tables. Genes are given as human symbols even where the study used another organism, and not in the table's order.

Column: mmc1.pdf-0-Antibody
Genes (6): IL6, FCGR3B, IL10, CD14, TNF, CD163

Column: mmc1.pdf-18-CD137
Genes (9): TNFRSF1A, IL6, TNFRSF18, MRC1, CD163, CD40, TNFRSF1B, TNFRSF10B, TNFRSF10A
